Paper: PMC11141003
Gene lists read by software from the paper's tables and supplementary files (Rummagene). Names were converted to human gene symbols, whatever the organism studied; row order is not kept.

Column: 12917_2024_Article_4076.nxml-Table_6-Unnamed_0
Genes (10): F11, F12, F10, ATP5PF, F3, F8, F9, F7, F5, F2
